Source: Rummagene, which extracts columns of genes from supplementary tables. Genes are given as human symbols even where the study used another organism, and not in the table's order.

Genes (5): CYP4F2 EPHX1 GGCX PROC VKORC1
Column: 1471-2350-12-80.nxml--Gene
Caption: We screened for polymorphisms in partial CYP**2**  Allele frequencies and genotype distribution of SNPs evaluated in this studyCYP2C9**VKORC1EPHX1GGCXPROCCYP4F2

Paper: PMC3133537
